Paper: PMC11750515
Source: Rummagene, which extracts columns of genes from supplementary tables. Genes are given as human symbols even where the study used another organism, and not in the table's order.

Column: mmc1.pdf-2-CXCL11
Genes (5): CSF1 ICAM1 IL1A IL27 SPP1

Column: mmc1.pdf-6-Unnamed_12
Genes (7): CTNNB1 GNAS GNLY GON4L MCOLN2 NRBF2 PABPC4

Column: mmc1.pdf-7-Unnamed_6
Genes (5): ITFG1 METTL13 NELFA PKIA PPP2R2B

Column: mmc1.pdf-7-Unnamed_7
Genes (5): AGBL3 GEM PDE7A RCOR1 SETD6
